Gene lists read by software from the paper's tables and supplementary files (Rummagene). Names were converted to human gene symbols, whatever the organism studied; row order is not kept.

Genes (31): VEGFA, CCL2, TGFB1, BRCA1, SRC, FAS, FASLG, AQP9, SIRT6, SLC2A5, SLC15A2, BCL2A1, XPA, POLH, APOE, ABCA4, ABCA13, CIAPIN1, ABL1, BIRC6, LBR, MGMT, FN1, ABCD2, TIMP1, CASP9, RPL36, MUTYH, ABCB1, ABCB10, TPRKB
Column: v1.xml-Table_2-Median_P-values2

Paper: PMC3224865
